Gene lists read by software from the paper's tables and supplementary files (Rummagene). Names were converted to human gene symbols, whatever the organism studied; row order is not kept.

Genes (1028): AAMP, AARS2, AARSD1, ABCC5, ABCD4, ABCF1, ABHD11, ABHD2, ABHD3, ABHD4, ABI1, ACAA1, ACP1, ACSF3, ACSL3, ACTN4, ADAM15, ADAM19, ADGRE5, ADIPOR1, ADIPOR2, ADRM1, AGAP2, AGTPBP1, AK2, AKAP13, AKT1, AKT2, AKTIP, ALKBH2, AMPD2, ANKMY1, ANKRD11, ANKRD13D, ANKRD28, ANKS6, ANKZF1, ANXA5, ANXA6, AP1B1, AP1G1, AP1G2, AP1S2, AP3S2, AP4B1, APLP2, APTX, AQP3, ARAP1, ARF1, ARFGEF1, ARFRP1, ARGLU1, ARHGEF1, ARHGEF3, ARID4B, ARL1, ARMC10, ARMC2, ARPC2, ARRDC1, ARRDC3, ASAP1, ASNS, ATAD2, ATE1, ATF3, ATG10, ATG16L1, ATG16L2, ATG4D, ATG9A, ATOSA, ATP13A1, ATP13A2, ATP2A3, ATP6V0A2, ATP6V0B, ATR, ATXN1, ATXN2L, ATXN3, B4GALT3, B4GALT4, BAHD1, BANP, BAP1, BAZ1A, BAZ2A, BAZ2B, BBX, BCAS3, BCOR, BCORL1, BCR, BCS1L, BID, BIRC5, BLNK, BLTP1, BLTP2, BLTP3A, BMAL1, BOD1L1, BRAT1, BRF1, BRPF1, BRPF3, BTBD1, BTBD9, C14orf93, C16orf86, C1orf50, C9orf85, CALCOCO1, CALCOCO2, CAPN12, CAPRIN2, CARD16, CARD19, CARD9, CARS2, CASC3, CASK, CASP10, CASP8, CAST, CBY1, CC2D1B, CCAR2, CCDC125, CCDC159, CCDC174, CCDC25, CCDC57, CCDC90B, CCM2, CCND3, CCNDBP1, CCNL1, CCNL2, CCNQ, CCNT2, CCSER2, CD300A, CD46, CD47, CD79B, CDC16, CDC37L1, CDC42, CDK10, CDK11B, CDK14, CDK5RAP3, CEBPZOS, CELF2, CENPT, CENPU, CENPV, CEP170, CERS5, CES2, CHD1L, CHD4, CHD8, CHD9, CHMP7, CHUK, CIRBP, CKLF, CLASP1, CLASRP, CLDND1, CLK1, CLK2, CLK4, CLN3, CMSS1, CNIH1, CNOT1, CNOT10, CNTROB, COA1, COASY, COBLL1, COG7, COPS7B, CORO1B, COX18, COX20, CPNE1, CREB1, CREBZF, CREM, CSAD, CSE1L, CSNK1E, CSTF2, CTC1, CTSH, CTTN, CTU2, CUL2, CUL5, CUX1, CWF19L2, CXXC1, CYP20A1, CYRIB, CYTH1, CYTH4, D2HGDH, DALRD3, DCAF1, DCP1A, DCTN6, DCUN1D2, DDX27, DDX39B, DDX47, DDX51, DDX55, DDX59, DEDD, DEF8, DENND1B, DENND4B, DEXI, DGUOK, DHRS13, DHX32, DHX34, DIABLO, DLD, DLG1, DLGAP4, DMPK, DMTF1, DNAAF5, DNAJC19, DNHD1, DNM2, DNPEP, DPH5, DPH7, DPP7, DPP9, DPY30, DRG1, DTYMK, DUS3L, DUT, DYNC1I2, DYNC1LI1, DYRK1A, EAF1, EEIG1, EFCAB14, EGLN2, EIF2B5, EIF3B, EIF3G, EIF3J, EIF4E, EIF4E2, EIF4E3, EIF5A, EIF6, ELAC1, ELAC2, ELK3, ELMO2, ELMOD3, ELOC, ELOVL1, ELP6, EML2, EML3, ENDOV, ENTPD6, ENTPD7, ENTR1, ERBIN, ESYT1, ESYT2, ETV5, EXOC2, EXOSC8, FAAP100, FADS3, FAHD2A, FAHD2B, FAM120B, FAM133B, FAM193B, FAM219A, FAM3C, FAM53C, FAM76B, FANCG, FASTK, FASTKD4, FBRS, FBXO7, FBXW5, FCHSD1, FCSK, FDPS, FGD2, FHOD1, FLAD1, FLNA, FMNL1, FNBP4, FOXJ3, FOXK2, FOXN2, FOXP4, FUBP1, FUS, GAK, GALT, GAPVD1, GART, GATAD2A, GBA2, GBF1, GCN1, GEN1, GET4, GFM1, GGA3, GGNBP2, GIT2, GK5, GLCCI1, GNL2, GOLGA2, GOLIM4, GOLT1B, GORAB, GORASP1, GPBP1, GPBP1L1, GPR155, GRINA, GSAP, GSKIP, GTF3C1, GTPBP1, GUK1, HADH, HAUS5, HCFC1, HCFC1R1, HDAC10, HDAC9, HDDC3, HDLBP, HECTD3, HERC1, HGS, HIPK1, HIRA, HK1, HMGCL, HMGCS1, HMGN1, HMGXB3, HNRNPH3, HOMER3, HPS4, HRAS, HSD11B1L, HSF1, HSPA9, HSPH1, HUWE1, HYOU1, ID1, IDE, IDH3A, IFI16, IFRD2, IGHMBP2, IGLL5, IKZF1, IKZF3, IL15RA, IL6ST, ILF3, ING3, ING4, INO80C, INO80E, INPP5K, INPPL1, INTS13, INTS3, IRF3, IRF5, IRF9, ISCA1, ISYNA1, ITGA6, ITIH4, ITPRID2, IVNS1ABP, IZUMO4, KANK1, KANK2, KANSL2, KCTD20, KDM2B, KDM4C, KHDC4, KIAA0319L, KIF21A, KIF22, KIF5B, KLC1, KLHL12, KLHL24, KLHL25, KMT2A, KMT2D, KMT5A, KRIT1, KRTCAP2, KYAT3, LAMTOR5, LARP4, LETM2, LIG3, LIN7B, LLGL2, LMF1, LOXL2, LPCAT4, LPIN1, LRCH4, LRRC37B, LSM14A, LSR, LTAP1, LUC7L2, LUC7L3, LY9, LZTFL1, M6PR, MACROH2A1, MAD1L1, MAGOHB, MAN2A2, MAN2C1, MAP1LC3A, MAP2K7, MAP3K3, MAP3K8, MAP4K3, MAPK7, MARCHF2, MARCHF6, MAST2, MASTL, MBNL1, MBTPS1, MCM7, MECP2, MED12, MED15, MED30, MED31, MEF2A, MEF2C, MEN1, METTL17, METTL25B, METTL3, MFF, MFSD1, MGA, MGAT1, MGME1, MICAL1, MICALL1, MIDEAS, MIEF1, MIOS, MLH1, MLX, MNAT1, MON1B, MORF4L2, MPHOSPH9, MPI, MPPE1, MPZL1, MRPL2, MRPL32, MRTFA, MTERF4, MTG1, MTHFD1L, MTIF3, MTMR14, MTMR4, MTOR, MVD, MXRA8, MYEF2, MYL12A, MYO15B, MYO5A, MYO9B, NAA20, NABP1, NAGK, NAP1L4, NAPRT, NARS1, NASP, NCAPD3, NCF4, NCOR2, NDUFAF7, NDUFS2, NDUFS4, NECAB3, NEIL1, NEIL2, NEK9, NELFE, NFAT5, NFATC1, NFE2L1, NFKB1, NFRKB, NGLY1, NHERF1, NHSL1, NIN, NKAP, NKTR, NLRC5, NME6, NMRK1, NOC4L, NOL6, NOMO2, NR2C1, NR2C2AP, NR4A1, NRDE2, NSD2, NSUN5, NT5C3A, NUDCD3, NUDT17, NUDT22, NUP155, NUP188, NUP205, OARD1, OGFOD2, ORMDL1, OS9, OSBPL9, OSGEP, P2RY10, P4HTM, PABPC4, PAN2, PANK4, PAOX, PAQR6, PARP12, PARP2, PARP4, PARVG, PCID2, PCIF1, PCM1, PCNX4, PCYT1A, PDCD10, PDCD4, PEAK1, PELI1, PELP1, PER1, PEX14, PEX26, PFAS, PFDN5, PFKL, PGAP3, PGS1, PHF11, PHF20L1, PHKG2, PHYKPL, PI4KB, PIAS3, PIDD1, PIGG, PIGH, PIGO, PIGX, PIK3IP1, PILRB, PIN4, PIP5K1C, PITRM1, PKD1, PLCD1, PLCG1, PLD3, PMM2, PMS2, PNPLA6, POC5, POFUT2, POLB, POLG, POLL, POLM, POLR1B, POLR1H, POLR2J3, PORCN, PPARA, PPCDC, PPFIA1, PPM1A, PPM1K, PPP1R12A, PPP1R12C, PPP1R13B, PPP1R16A, PPP1R35, PPP1R7, PPP2R2D, PPP2R5C, PPP3CC, PPRC1, PQBP1, PRDM2, PRDM4, PREP, PRKACA, PRKAG1, PRKAR1A, PRKCD, PRMT7, PROSER1, PRP4K, PRPF31, PRPF40A, PRR12, PRRC2A, PRRC2B, PRXL2C, PSEN1, PSEN2, PSMC1, PSMD13, PSPH, PTAR1, PTBP3, PTCD3, PTGES2, PTK2B, PTMA, PTPN2, PTPN4, PTS, PUM1, PUM3, PYM1, RAB24, RAB28, RAB30, RAB35, RAB5IF, RAB6A, RAB8B, RABEP1, RABGAP1L, RABGEF1, RAI1, RALGDS, RALGPS1, RANBP3, RANGAP1, RAP1B, RARA, RASSF7, RBM10, RBM25, RBM34, RBM39, RBM5, RBM6, RCOR3, RCSD1, REC8, RECQL4, REPIN1, RERE, RESF1, RETSAT, REXO1, RFC1, RFX1, RGS12, RGS3, RHBDF2, RHOF, RIC1, RIOK1, RIPK1, RLIG1, RMP64, RNASEK, RNF111, RNF123, RNF14, RNF145, RNF38, RNF41, RNH1, RPL18A, RPL21, RPL7L1, RPS15, RPS24, RPS5, RPS6KA1, RPS7, RRAS, RREB1, RTN3, RTN4, RUFY1, RUVBL1, RWDD1, RYK, SAP30BP, SAP30L, SAR1A, SAXO6, SBF1, SCAF11, SCAMP5, SCAP, SCFD1, SEC16A, SEC22C, SEC24C, SEC61A1, SEC63, SECISBP2, SELENOI, SENP7, SFI1, SFMBT1, SFXN4, SGSM2, SH3TC1, SIK2, SIPA1, SIRAL2, SIRT5, SKIC2, SKP1, SLAMF1, SLC12A4, SLC12A6, SLC20A1, SLC23A2, SLC25A13, SLC25A16, SLC25A36, SLC26A6, SLC35A2, SLC35A3, SLC37A3, SLC43A2, SLC45A4, SLC5A6, SLC66A2, SLC6A9, SLC71A1, SLC75A1, SLC7A7, SLC9D1, SLMAP, SLTM, SMAD5, SMARCA2, SMARCB1, SMARCC2, SMARCD1, SMC3, SMG6, SMIM7, SNAP23, SNAP47, SNAPC3, SNW1, SNX11, SOAT1, SOD2, SON, SOS1, SP140L, SPAG4, SPIN1, SPINDOC, SPNS1, SPOP, SPRING1, SREK1IP1, SRFBP1, SRP9, SRSF11, SRSF7, SSBP1, SSBP4, SSH1, SSR1, ST6GAL1, STAT2, STAU2, STIM1, STIMATE-MUSTN1, STING1, STK11IP, STK26, STK36, STK40, STRADB, STRN3, SUB1, SUGT1, SULT1A1, SUN2, SUPT20H, SWI5, SYNJ2, TAF1D, TAF2, TANK, TARS2, TARS3, TBC1D17, TBC1D22A, TBC1D22B, TBP, TCIRG1, TCP11L2, TDP1, TEDC1, TENT2, TESK2, TEX10, TFDP2, TFPT, THADA, THAP7, THOC2, THUMPD2, TIA1, TIAL1, TIMM23B, TINF2, TLE3, TLK2, TM2D3, TMBIM6, TMC6, TMEM106C, TMEM108, TMEM116, TMEM126B, TMEM131, TMEM141, TMEM161B, TMEM183A, TMEM192, TMEM259, TMEM39A, TMEM69, TMEM87B, TMEM91, TMEM9B, TMTC4, TMUB2, TMX2, TNIP1, TNIP2, TNRC18, TNRC6A, TNRC6B, TOGARAM1, TONSL, TOP1, TOP3B, TOR1AIP1, TOR1AIP2, TPRA1, TRAPPC10, TRAPPC13, TRAPPC2L, TRAPPC4, TRIM16, TRIM26, TRIM4, TRIM8, TRIP12, TRMO, TRMT2B, TSEN54, TSG101, TSNARE1, TSPAN4, TTC28, TTC3, TTC31, TTF1, TTI1, TTLL3, TTLL5, TUBGCP6, TUT4, TWF1, TXNDC11, TXNDC17, TXNRD2, U2AF1L4, U2SURP, UAP1, UBE2G2, UBE2J2, UBE2Q1, UBE3A, UBN1, UBP1, UBR4, UBR5, UBXN11, UBXN2B, UBXN4, UCHL5, UCKL1, UHRF2, ULK3, UNC50, UNKL, UPF2, UPF3A, UPP1, URI1, USF1, USP10, USP39, USP4, USP8, UTP4, VAMP1, VARS2, VDAC2, VPS13B, VPS33B, VPS35L, VPS52, VPS9D1, WBP1, WDR24, WDR41, WDR55, WDR59, WDR73, WDR74, WDR83, WDR90, WIPF1, WRAP73, WTAP, XBP1, XPNPEP1, XPO1, XPO5, YBEY, YDJC, YIPF6, ZBED11, ZBP1, ZBTB35, ZBTB38, ZBTB43, ZC3H11A, ZC3H14, ZC3H18, ZC3H4, ZCCHC17, ZCCHC9, ZDHHC5, ZDHHC6, ZFAND2B, ZFAND6, ZFC3H1, ZFYVE19, ZGPAT, ZMYND11, ZMYND8, ZNF106, ZNF276, ZNF346, ZNF446, ZNF598, ZNF655, ZNF664, ZNF75A, ZSCAN25, ZXDC
Column: 41408_2022_759_MOESM9_ESM.xls-gain1q-geneSYM
Caption: events were common to all MM subtypes (Fig. 1F, Supplementary Fig. 3, Supplementary Table **2**)  Supplementary Table 2

Genes (1490): AAMP, AARS2, ABCA1, ABCB6, ABCB8, ABCC10, ABCD3, ABCD4, ABCF1, ABHD11, ABHD17A, ABHD2, ABHD3, ABHD4, ABI2, ABL2, ACAA1, ACAD11, ACAD8, ACBD5, ACD, ACER3, ACIN1, ACOT9, ACP1, ACSF3, ACSL3, ACTN4, ACTR1B, ADAM15, ADAM19, ADAM8, ADGRE2, ADIPOR1, ADIPOR2, ADK, ADRM1, ADSS2, AGAP2, AGAP6, AGO1, AGTPBP1, AK2, AKAP12, AKAP13, AKNA, AKT1, AKT2, AKTIP, ALG2, ALG9, ALKBH2, ALKBH6, AMBRA1, AMPD2, ANAPC10, ANAPC5, ANKHD1, ANKIB1, ANKRD11, ANKRD13D, ANKRD17, ANKRD52, ANKS6, ANKZF1, ANTKMT, ANXA2, ANXA5, ANXA6, AP1B1, AP1G2, AP3S1, AP3S2, AP4B1, AP4E1, AP4M1, AP5Z1, APEX2, API5, APLP2, APMAP, APTX, ARAP1, ARF1, ARFGAP2, ARFGEF1, ARFIP1, ARHGAP12, ARHGAP17, ARHGAP23, ARHGAP25, ARHGAP4, ARHGAP9, ARHGEF1, ARHGEF11, ARHGEF2, ARHGEF40, ARHGEF7, ARID4B, ARL1, ARL16, ARL6IP4, ARPC2, ARRDC1, ARRDC3, ASAP1, ASH2L, ASIC3, ASNS, ASPH, ASTE1, ATAD2, ATAT1, ATG10, ATG16L1, ATG16L2, ATG2A, ATG4D, ATG9A, ATOSA, ATOSB, ATP13A1, ATP13A2, ATP1A1, ATP2A3, ATP9B, ATR, ATXN2L, ATXN3, B4GALT3, B4GALT4, BANF1, BANP, BAP1, BAZ1A, BAZ2A, BBS1, BCAT2, BCKDK, BCL11A, BCL2L12, BCOR, BCORL1, BCR, BCS1L, BECN1, BID, BIN1, BIRC6, BLK, BLNK, BLOC1S6, BLTP1, BLTP2, BMAL1, BMF, BMP8A, BMP8B, BOD1, BOD1L1, BRAP, BRAT1, BRCC3, BRD3, BRD8, BRD9, BRF1, BRPF1, BRPF3, BRSK1, BTN2A2, BTN3A1, BTRC, BUD23, C14orf93, C16orf86, C1orf159, C1orf162, C1orf50, C3orf18, C9orf85, CACNB3, CACUL1, CAD, CADPS2, CALCOCO2, CAMK2G, CAPN10, CAPN7, CAPNS1, CAPRIN2, CARD16, CARD19, CARD8, CARD9, CARHSP1, CARM1, CARMIL1, CARS1, CARS2, CASC3, CASP10, CAST, CBX7, CBY1, CC2D1B, CCAR2, CCDC125, CCDC159, CCDC163, CCDC174, CCDC25, CCDC57, CCDC66, CCDC88B, CCDC90B, CCM2, CCNB1IP1, CCND3, CCNDBP1, CCNL1, CCNL2, CCNQ, CCNT2, CCNYL1, CCT4, CD160, CD163, CD164, CD300A, CD44, CD46, CD47, CD6, CD79A, CD79B, CD86, CDADC1, CDC16, CDC37, CDC40, CDC42SE1, CDK10, CDK11B, CDK13, CDK4, CDK5RAP2, CDK5RAP3, CDK7, CEBPZOS, CELF2, CENPN, CENPS-CORT, CENPT, CENPU, CENPV, CENPW, CEP131, CEP135, CEP152, CEP170, CEP192, CERS5, CFAP36, CFAP410, CFAP44, CFP, CHCHD7, CHD7, CHD8, CHFR, CHMP7, CHUK, CIAO1, CIB1, CKLF, CLASP1, CLCN6, CLDND1, CLEC2D, CLIP1, CLK1, CLK4, CLN3, CLPTM1L, CLTB, CNIH1, CNIH2, CNOT1, CNOT2, CNOT8, COA1, COA8, COASY, COBLL1, COMMD3, COPS7B, COQ8B, COX15, COX18, COX20, CPNE2, CPSF4, CRB3, CREBZF, CREM, CRLS1, CS, CSAD, CSNK1E, CSTF2, CSTPP1, CTDP1, CTDSP2, CTIF, CTSF, CTSL, CTTN, CTU2, CUL2, CUL5, CWF19L1, CXXC1, CYP20A1, CYP2R1, CYRIA, CYTH1, CYTH4, D2HGDH, DALRD3, DCAF1, DCAF11, DCLRE1C, DCTN4, DCTN6, DCUN1D2, DDHD1, DDIT3, DDX11, DDX41, DDX46, DDX51, DDX55, DDX59, DECR1, DEDD, DEF8, DEMA1, DENND10, DENND1B, DEPDC5, DEXI, DGAT1, DGCR2, DGLUCY, DGUOK, DHRS13, DHX34, DHX35, DIABLO, DKC1, DLG1, DLGAP4, DLST, DMPK, DNAJC1, DNAJC10, DNAJC11, DNAJC16, DNAJC19, DNM1L, DNM2, DNPEP, DOCK10, DOCK2, DOK1, DOP1B, DPH1, DPH5, DPH7, DPP7, DPP9, DPY19L1, DPY19L3, DSN1, DTYMK, DUS3L, DUSP28, DUSP5, DUT, DVL3, DYNC1LI1, DYRK1A, EAF1, EAF2, EEF2KMT, EEIG1, EFCAB14, EFHC1, EFR3A, EGLN1, EGLN2, EIF2B4, EIF2B5, EIF3B, EIF4A1, EIF4A2, EIF4E2, EIF4E3, EIF4G1, EIF5B, EIF6, ELAC2, ELK1, ELL2, ELMO2, ELMOD3, ELOC, ELP2, ELP5, EMC9, EMILIN1, EML2, EML3, EML6, ENDOV, ENO2, ENTPD6, ENTPD7, EP400, EPRS1, EPS15L1, ERBIN, ERGIC3, ERVK3-1, ESR1, ESYT1, ESYT2, ETFA, ETV6, EXOSC8, EXOSC9, EXT1, EZH2, FAAP100, FADS3, FAHD2A, FAIM, FAM120B, FAM149B1, FAM193B, FAM219A, FAM219B, FAM221A, FAM234A, FAM53C, FAM76B, FANCD2, FANCG, FASTK, FBF1, FBXL20, FBXO21, FBXO7, FBXO9, FBXW5, FCHSD1, FCSK, FDPS, FERRY3, FHOD1, FKBP4, FKRP, FLAD1, FLII, FLYWCH1, FMNL1, FMR1, FN3KRP, FNBP1, FNBP4, FNDC3A, FNIP1, FOXJ3, FOXK2, FOXN2, FOXP4, FOXRED1, FRS2, FSCN2, FUS, FYN, FYRD1, FZD6, GAB2, GAK, GALE, GALNT2, GALNT6, GALNT7, GAPVD1, GATAD2A, GBA2, GBF1, GET4, GFM1, GGA3, GGCX, GGNBP2, GIT2, GK5, GLI4, GLMP, GLS, GLYCTK, GLYR1, GMEB1, GNE, GNL2, GOLGA2, GOLGB1, GOLIM4, GOLM2, GOLT1B, GORAB, GORASP1, GPAT2, GPATCH4, GPBAR1, GPBP1, GPBP1L1, GPR155, GRINA, GRK6, GSAP, GSE1, GSKIP, GTF3C1, GTPBP10, GUK1, HACL2, HADH, HAUS5, HBP1, HCFC1, HCFC1R1, HDAC10, HDDC3, HDLBP, HECTD3, HELZ, HERC1, HGS, HIP1R, HIPK1, HIRA, HIVEP1, HIVEP3, HLA-A, HLA-C, HMG20B, HMGCS1, HMGN1, HMGXB3, HNRNPH3, HOMER3, HPS4, HRAS, HSCB, HSF1, HSF4, HSH2D, HSPA9, HUWE1, IBTK, ID1, IDE, IDH3A, IDI1, IDS, IFI35, IFI44, IFRD2, IFT43, IFT52, IGF1R, IGFLR1, IGLL5, IKZF1, IKZF3, IL12A, IL15RA, IL18BP, IL6ST, ILF3, ING4, INO80C, INO80E, INPP5K, INPPL1, INTS13, INTS3, INTS6, INTS8, INTS9, IP6K2, IPO4, IRAK4, IRF3, IRF5, IRF7, IRF9, ISYNA1, ITGB1BP1, IVNS1ABP, IWS1, IZUMO4, JMJD7-PLA2G4B, KANK1, KANK2, KANSL2, KANSL3, KAT2B, KAT6B, KATNA1, KATNB1, KCTD13, KCTD20, KDM2A, KDM2B, KIAA0040, KIAA0319L, KIAA1586, KIF13A, KIF21A, KIF27, KIF5B, KIZ, KLC1, KLC4, KLF2, KLHL12, KLHL2, KLHL7, KMT2A, KMT2C, KMT2D, KMT5A, KMT5C, KRIT1, KTN1, L3MBTL3, LAMTOR5, LARP1B, LARP4, LETM2, LETMD1, LIMD2, LIMK2, LIN52, LNPK, LRRFIP2, LSM14A, LSM14B, LSR, LSS, LTAP1, LTO1, LUC7L2, LY6G5C, LY9, LYPLA2, LYRM1, LZTFL1, M6PR, MACROH2A1, MAD1L1, MAEA, MAGOHB, MALT1, MAMDC4, MAN2A2, MAN2C1, MAP2K7, MAP3K8, MAP4K4, MAP4K5, MAPK3, MAPK8IP1, MAPKAPK5, MARCHF2, MARCHF6, MAST2, MASTL, MAU2, MBD2, MBNL1, MBTPS1, MCCC2, MCM6, MCOLN1, MDC1, MDM4, MED15, MED30, MEF2C, MEN1, METTL1, METTL13, METTL25B, METTL5, MFAP3L, MFF, MFSD1, MFSD8, MGAT1, MGLL, MGRN1, MICAL1, MICAL3, MICALL1, MIEF1, MIF4GD, MIOS, MLH1, MLH3, MLX, MMS19, MNMIP1, MON1B, MORF4L2, MPHOSPH9, MPPE1, MPZL1, MRNIP, MRPL32, MRPL33, MRPL43, MRPL49, MRPS6, MRRF, MRTFA, MS4A6A, MS4A7, MTERF4, MTF2, MTG1, MTHFD1L, MTIF2, MTIF3, MTMR1, MTMR14, MTMR3, MTMR4, MTO1, MTOR, MTRF1L, MVD, MX1, MYCBP2, MYLK, MYO15B, MYO18A, MYO5A, MYO6, MYO9B, NAA20, NAA25, NAA60, NABP1, NACA, NADK, NADK2, NAGK, NAP1L4, NAPRT, NARF, NARS1, NAT10, NCAPD3, NCBP3, NCF4, NCOA7, NCOR2, NDEL1, NDOR1, NDUFA3, NDUFB2, NDUFS2, NDUFS4, NECAB3, NEDD9, NEIL1, NEK4, NEK9, NELFCD, NEO1, NFAT5, NFATC1, NFATC2, NFRKB, NFS1, NGLY1, NHERF1, NIN, NIPA1, NIPA2, NIPBL, NKAP, NKTR, NLE1, NLRC4, NLRP1, NME6, NMRAL1, NMRK1, NOC4L, NOMO2, NOP16, NOSIP, NPLOC4, NPRL3, NQO2, NR1H3, NR2C2AP, NRBP2, NRDE2, NSMCE4A, NSUN2, NSUN5, NT5C3A, NUDCD3, NUDT8, NUMA1, NUP133, NUP188, NUP205, NUP98, NUTF2, NXPE3, ODC1, OGDH, OGFOD2, OGFOD3, OMA1, ORMDL1, OS9, OSBPL3, OSBPL9, OSGEP, OTUD7B, OTULINL, OXCT1, OXSR1, P2RX4, P2RY10, P4HTM, PABIR2, PABPC4, PAK4, PAN2, PAOX, PAQR3, PAQR6, PARP12, PCGF3, PCID2, PCIF1, PCK2, PCM1, PCNX1, PCNX3, PCSK7, PDCD10, PDCD4, PDE4DIP, PDPK1, PDZD11, PEDS1, PELP1, PER1, PEX14, PEX19, PEX26, PFAS, PFDN5, PFKL, PGAP3, PGPEP1, PGS1, PHB1, PHF1, PHF11, PHF12, PHF14, PHF20L1, PHF21A, PHF3, PHKG2, PHRF1, PHYH, PHYKPL, PI4KB, PIGB, PIGG, PIGO, PIGX, PIK3IP1, PIKFYVE, PILRB, PIP4K2C, PIP5K1A, PIP5K1C, PISD, PITPNM1, PITRM1, PKD1, PKIG, PLCB3, PLCD1, PLD3, PLRG1, PLSCR1, PMM2, PMS1, PMS2, PNPLA6, POFUT2, POLA2, POLB, POLG, POLL, POLM, POLR1H, POLR2J3, POLR3H, POMGNT2, PORCN, POU2F1, POU2F2, PPARD, PPCDC, PPFIA1, PPHLN1, PPIL2, PPIL3, PPM1A, PPM1K, PPM1M, PPP1R12A, PPP1R12C, PPP1R13B, PPP1R16A, PPP1R21, PPP1R35, PPP1R7, PPP2R2D, PPP2R5C, PPP3CC, PPP4R3A, PPP6R2, PPP6R3, PPRC1, PPT2, PQBP1, PRDM2, PRDM4, PREP, PRIMPOL, PRKACA, PRKAG1, PRKAG2, PRKAR1A, PRKCD, PRMT2, PRMT7, PRPF3, PRPF31, PRPF39, PRPF40A, PRR12, PRR14, PRRC2A, PRRC2B, PRUNE1, PRXL2C, PSEN1, PSEN2, PSMA4, PSMB9, PSMD12, PSMD13, PSMD14, PSME4, PSPH, PTBP3, PTER, PTMA, PTOV1, PTPN18, PTPN2, PTPN6, PTPRM, PTS, PUM1, PXK, PYM1, QSOX2, R3HDM1, RAB18, RAB30, RAB5IF, RAB6A, RAB8B, RABEP1, RABGGTB, RAI1, RALGDS, RANBP3, RANGAP1, RAP1B, RAPGEF2, RARA, RASA2, RASSF7, RBBP7, RBM10, RBM25, RBM34, RBM39, RBM5, RCN1, RCOR3, RCSD1, REC8, RELCH, RELT, REPIN1, RESF1, RETSAT, REX1BD, REXO1, REXO2, RFC1, RFT1, RHOT2, RINT1, RIPK1, RLIG1, RMDN1, RMP64, RNASEK, RNASET2, RNF103, RNF111, RNF123, RNF14, RNF145, RNF146, RNF185, RNF213, RNF38, RNF41, RNH1, RNPEPL1, RPA2, RPAIN, RPL18A, RPL21, RPL22L1, RPL35A, RPP30, RPS15, RPS24, RPS6KL1, RPS7, RREB1, RRP12, RSAD1, RSRC2, RTN4, RUFY1, RUFY2, RWDD1, RXYLT1, RYK, S100A13, SAP130, SAP30BP, SAR1A, SAT1, SAXO6, SBF1, SCAF11, SCAF8, SCAMP3, SCAMP5, SCAP, SCAPER, SCYL1, SCYL2, SDCCAG8, SEC13, SEC14L1, SEC22C, SEC24C, SEC61A1, SECISBP2, SELENBP1, SELENOI, SELENOT, SEMA3B, SENP5, SENP6, SEPTIN8, SESTD1, SETX, SFI1, SFMBT1, SGSM2, SH2D3A, SH3BGR, SH3BP1, SH3TC1, SHMT2, SIN3A, SIRAL1, SIRPA, SIRT3, SIRT5, SKIC2, SLAMF1, SLC12A4, SLC15A2, SLC19A2, SLC20A1, SLC23A2, SLC25A16, SLC25A26, SLC26A6, SLC2A11, SLC2A6, SLC30A5, SLC30A9, SLC35A3, SLC35D1, SLC36A4, SLC37A3, SLC38A1, SLC38A12, SLC38A2, SLC39A9, SLC43A2, SLC45A4, SLC5A6, SLC66A1, SLC66A2, SLC6A6, SLC75A1, SLC7A6, SLC7A7, SLFN12L, SLMAP, SLTM, SMAD5, SMAP1, SMARCA2, SMARCB1, SMARCD1, SMC3, SMIM7, SMUG1, SMYD2, SNAP23, SNAP47, SNF8, SNIP1, SNRNP70, SNRPA1, SNRPE, SNU13, SNX5, SOAT1, SOD2, SPAG1, SPAG4, SPAG5, SPAG9, SPCS2, SPIN1, SPINDOC, SPINT1, SPNS1, SPOP, SPOPL, SPRING1, SPRYD3, SRCAP, SREK1, SREK1IP1, SRSF11, SRSF4, SRSF7, SS18, SSBP1, SSH1, SSH2, SSR1, SSR2, ST3GAL5, ST6GAL1, STAG2, STARD3, STAT2, STAU2, STEAP3, STIM1, STING1, STK11IP, STK16, STK26, STK40, STRADA, STRN3, STRN4, STX4, SUB1, SUCO, SUGP1, SUN1, SUN2, SUPT7L, SUZ12, SYNE2, SYNJ2, SYNRG, SYTL1, SYTL2, TAF2, TAP1, TAPT1, TARDBP, TARS2, TARS3, TASOR, TASP1, TBC1D12, TBC1D15, TBC1D17, TBCEL, TCEAL9, TCF3, TCIRG1, TCP11L1, TDG, TDP1, TEDC1, TESK2, TEX14, TFDP2, TFPT, THADA, THAP7, THOC2, THUMPD2, TIA1, TIAL1, TIMCC, TIMM17B, TIMM21, TIMMDC1, TINF2, TK2, TLE1, TLE3, TLK2, TM2D1, TM2D3, TMBIM1, TMBIM4, TMC6, TMCC1, TMEM126B, TMEM131, TMEM141, TMEM156, TMEM161B, TMEM175, TMEM18, TMEM184A, TMEM192, TMEM216, TMEM218, TMEM230, TMEM25, TMEM259, TMEM263, TMEM268, TMEM39A, TMEM41B, TMEM43, TMEM50B, TMEM65, TMEM87B, TMEM91, TMEM94, TMEM9B, TMUB2, TMX2, TNFRSF14, TNIP1, TNIP2, TNK2, TNRC18, TNRC6A, TOM1L2, TONSL, TOP1, TOP1MT, TOP3B, TOP6BL, TPCN2, TPRA1, TPT1, TRA2A, TRADD, TRAF4, TRAPPC10, TRAPPC14, TRAPPC2L, TRAPPC4, TRIM21, TRIM26, TRIM41, TRIM8, TRIP12, TRMT2B, TRNT1, TRPM7, TRRAP, TSEN15, TSEN54, TSPAN31, TTC13, TTC3, TTF1, TTLL3, TTLL7, TUBE1, TUBGCP2, TUBGCP6, TWF1, TXLNA, TXNRD2, TYW5, U2AF1L4, U2SURP, UAP1, UBAP2L, UBE2D4, UBE2J2, UBE2Q1, UBE2Q2, UBE3A, UBE3B, UBN1, UBP1, UBR5, UBXN11, UBXN2A, UBXN4, UCHL5, UCKL1, UGGT1, UHRF2, ULK3, UNC45A, UNC50, UNC93B1, UNK, UPF2, UPF3A, UPP1, UQCRH, URI1, USP1, USP10, USP16, USP28, USP33, USP4, USP48, USP53, USP8, USPL1, UTP18, UTP4, VAMP1, VAPA, VARS2, VCAN, VCPKMT, VDAC2, VEGFA, VEZT, VPS13B, VPS29, VPS39, VPS52, VPS9D1, VRK1, VTI1A, WARS1, WASHC4, WBP1, WDR24, WDR25, WDR27, WDR41, WDR55, WDR59, WDR6, WDR70, WDR73, WDR83, WDTC1, WHR1, WIPF1, WNK1, WTAP, XAF1, XBP1, XIRP1, XPNPEP1, XPNPEP3, XPO1, YAF2, YDJC, YJU2B, YPEL5, YWHAB, ZBP1, ZBTB2, ZBTB38, ZBTB43, ZBTB7B, ZC3H11A, ZC3H14, ZC3H18, ZCCHC14, ZCCHC17, ZCCHC8, ZCCHC9, ZCRB1, ZDHHC13, ZDHHC14, ZDHHC20, ZDHHC5, ZEB2, ZFAND2B, ZFAND6, ZFC3H1, ZFYVE19, ZGPAT, ZMYND11, ZNF106, ZNF18, ZNF195, ZNF211, ZNF215, ZNF248, ZNF26, ZNF276, ZNF3, ZNF395, ZNF446, ZNF480, ZNF561, ZNF621, ZNF655, ZNF664, ZNF7, ZNF75A, ZNF814, ZNF862, ZNG1A, ZNG1B, ZNHIT3, ZRANB2, ZSCAN25
Column: 41408_2022_759_MOESM9_ESM.xls-Monosomy14-geneSYM
Caption: events were common to all MM subtypes (Fig. 1F, Supplementary Fig. 3, Supplementary Table **2**)  Supplementary Table 2

Genes (636): AAMP, AARSD1, ABCD4, ABCF1, ABCF3, ABHD11, ABHD4, ABI1, ACAA1, ACAD9, ACBD4, ACTN4, ADA, ADAM15, ADGRE2, ADIPOR2, ADRM1, AGTPBP1, AHCTF1, AK2, AKNA, ALG11, ALG8, ALKBH6, AMPD2, ANKDD1A, ANKRD11, ANKRD13D, ANO8, ANXA2, AP1G2, AP3S2, APLP2, APP, ARAP1, ARFGAP2, ARFRP1, ARGLU1, ARHGAP17, ARHGEF1, ARL1, ARPC2, ARRDC1, ARRDC3, ASAP1, ASNS, ATF3, ATG16L1, ATG16L2, ATG4D, ATG9A, ATOSA, ATP13A2, ATXN2L, BAHD1, BAZ2A, BBX, BCORL1, BCR, BCS1L, BID, BLNK, BORCS8-MEF2B, BRAT1, BRD1, BRD3, BRD8, BRF1, BRPF1, BTBD1, BTBD9, C1orf50, C2CD3, C2orf76, CAD, CADPS2, CALCOCO1, CAPN7, CAPRIN2, CARD16, CARD8, CARHSP1, CARS1, CASP10, CASP8, CAST, CBX7, CC2D1B, CCAR2, CCDC159, CCDC90B, CCND3, CCNDBP1, CCNL1, CCNL2, CCNT2, CCNYL1, CD300A, CD46, CD47, CD79B, CD86, CDK13, CDK7, CELF2, CENPU, CENPV, CEP170, CEP350, CERS5, CHD8, CHMP7, CIRBP, CLASP1, CLASRP, CLDND1, CLIP1, CLN3, CNDP2, CNIH1, CNOT1, CNTROB, COASY, COBLL1, COG2, COMMD3, COQ8A, CORO1B, COX18, CPNE1, CPSF7, CSE1L, CXXC1, CYP20A1, CYTH4, DALRD3, DBF4, DCAF1, DCTN6, DDX17, DDX39B, DDX47, DDX51, DDX59, DEF8, DENND1B, DENND4B, DERL1, DGKA, DGLUCY, DGUOK, DHRS13, DIAPH1, DKC1, DNAAF5, DNM2, DNPEP, DOCK8, DPAGT1, DPH1, DPH5, DPH7, DRG1, DUS3L, DUT, DYNC1LI1, ECD, ECHDC2, EEIG1, EFCAB14, EFTUD2, EGLN1, EHMT1, EIF3G, EIF4A2, EIF4E3, EIF5B, EIF6, ELMOD3, ELOVL1, ELP2, EML6, ENOSF1, EPS15L1, ESYT2, EWSR1, EXOC3, FADS3, FAM120B, FAM193B, FAM228B, FAM234A, FAM3C, FAM76B, FARP2, FASTKD4, FBXL4, FBXO7, FCHSD1, FCRL5, FCSK, FGFR1OP2, FLII, FLNA, FMNL1, FOXRED1, FRG1, FYN, GAK, GARRE1, GART, GATAD2A, GBA2, GCN1, GET4, GFM1, GGA1, GGCX, GIT2, GLCCI1, GMPPA, GNPDA2, GOLGA2, GORAB, GORASP1, GPR155, GPX3, GRINA, GUK1, HBP1, HCFC1, HDAC10, HDLBP, HEATR1, HELQ, HERC1, HLA-C, HLA-DMB, HMBS, HMGXB3, HNRNPH3, HRAS, HSF1, HSF4, HSPA9, HVCN1, IDE, IDH3A, IFI27, IFNGR2, IFT27, IGLL5, IKZF3, IL18BP, ILF3, INO80C, INO80E, INPPL1, INTS12, INTS6L, IRF4, IRF5, IRF9, ISCA1, ITPRID2, IZUMO4, JMJD1C, KANK1, KANSL2, KAT2A, KCTD10, KDM2B, KIAA0040, KIAA0319L, KLC1, KLHL2, KLHL24, KLHL25, KMT2A, KMT2E, KMT5B, KRIT1, KRTCAP2, LAMP2, LARP4, LENG8, LIG1, LILRB1, LIN7B, LRCH4, LSM1, LTAP1, LTO1, LUC7L3, LY9, M6PR, MACF1, MAEA, MAN2A2, MAN2C1, MAP1LC3A, MAP2K7, MAP3K8, MAPK8IP3, MAPKBP1, MARCHF2, MARCHF6, MASTL, MAT2B, MBD1, MBNL1, MBTPS1, MCM6, MCM7, MECP2, MED12, MEF2A, MEN1, MFF, MFSD1, MGAT1, MICAL1, MICAL3, MICALL1, MIDEAS, MIOS, MLH1, MMS19, MON1B, MOV10, MPI, MPPE1, MPV17, MRPL2, MRTFA, MTERF4, MTG1, MTHFD1L, MTOR, MVD, MYL6, MYO9B, NAA25, NAGK, NARF, NCF4, NCOR2, NDUFAF5, NDUFS2, NECAB3, NEIL1, NEK9, NFATC1, NFKB1, NGLY1, NHERF1, NIN, NISCH, NIT2, NKTR, NMRK1, NOL10, NOL4L, NOL8, NOP2, NPEPPS, NR1H2, NR4A1, NRDC, NSUN2, NSUN5, NUP188, NUP54, NUP85, NXPE3, OCIAD1, OSBPL9, OSGEP, OTUB1, OXR1, P4HA1, P4HTM, PAN2, PARP4, PCID2, PCNX1, PDCD4, PDE4A, PDIK1L, PER1, PEX26, PFAS, PFDN5, PFKL, PGAP3, PGS1, PHF14, PHF20L1, PHKG2, PHYH, PI4KB, PIAS3, PICK1, PIGG, PIGX, PIK3IP1, PIN4, PITPNB, PLA2G4B, PLD3, PLEKHM1, PMS1, PNPLA6, POFUT2, POLDIP3, POLG, POLL, POLR1C, POLR1H, PORCN, PPARA, PPFIA1, PPIH, PPM1K, PPP1R12A, PPP1R13B, PPP1R16A, PPP1R35, PPP1R7, PPP2R5C, PPRC1, PQBP1, PRPF40A, PRRC2B, PSEN2, PSMB3, PSMD13, PSMD5, PTK2B, PTS, PYM1, RAB24, RAB30, RAB5IF, RABGEF1, RABGGTA, RAD50, RAI1, RASSF7, RBM10, RBM23, RBM5, RCOR3, RERE, RFX1, RIPK1, RIPOR1, RLIG1, RNF14, RNF145, RNF216, RNH1, RNPEP, RPL18A, RPL7L1, RPP14, RPS24, RPS7, RPS9, RRAS, RREB1, RRP12, RSRC2, RTN4, RUVBL1, RWDD1, S100A13, SAFB, SAT2, SCAF11, SCAF8, SCAMP3, SEC14L1, SECISBP2, SFI1, SFMBT2, SGSM2, SH3TC1, SIRAL2, SLC20A1, SLC25A22, SLC26A6, SLC29A1, SLC35A2, SLC37A3, SLC5A6, SLC66A1, SLC66A3, SLC71A1, SLC75A1, SLC7A7, SLMAP, SLX9, SMARCA2, SMARCC2, SMARCD1, SMARCD3, SMC4, SON, SORBS3, SOS1, SPAG1, SPCS2, SPINDOC, SPNS1, SPOP, SPOPL, SRC, SREK1, SRP9, SRSF5, SRSF7, SSBP1, STAT2, STIMATE-MUSTN1, STK11IP, STK26, STK40, STX16, SUGT1, SULT1A1, SUMO1, SUN1, SUN2, SUPT20H, SUZ12, SYNE2, TAF2, TBC1D17, TBCEL, TBP, TDP1, TENT2, TEX10, TFPT, THADA, TIAL1, TIMM23B, TM2D3, TMBIM6, TMC6, TMEM120B, TMEM131, TMEM183A, TMEM268, TMEM87B, TMEM91, TMUB2, TMX2, TNFRSF4, TNIP1, TNIP2, TOP1, TOP3B, TOP6BL, TOR1AIP1, TPRA1, TRA2A, TRAPPC10, TRAPPC4, TRIM26, TRIM4, TRIM8, TRIP12, TRMT2B, TRMT61B, TSPOAP1, TTF1, TTI1, TTLL3, TTLL5, TXNDC11, TXNRD1, TXNRD2, U2AF1L4, UAP1, UBE2G2, UBN1, UBP1, UBQLN1, UBR1, UBR5, UBXN4, UHRF2, UNC45A, UNK, UPF3A, UPP1, UROS, USP33, USP4, UTP18, VAPA, VDAC2, VTI1A, WDR19, WDR24, WDR41, WDR45, WDR73, WDR90, WHR1, WIPF1, WRAP73, XBP1, XPNPEP1, XPO1, ZC3H11A, ZC3H18, ZC3H4, ZCCHC8, ZCCHC9, ZFAND4, ZFAND6, ZFC3H1, ZFYVE19, ZGPAT, ZMYND8, ZNF275, ZNF276, ZNF446, ZNF598, ZNF707, ZNHIT3, ZSCAN25, ZXDC
Column: 41408_2022_759_MOESM9_ESM.xls-t_11_14-geneSYM
Caption: events were common to all MM subtypes (Fig. 1F, Supplementary Fig. 3, Supplementary Table **2**)  Supplementary Table 2

Paper: PMC9763261 (part 3 of 4)
